Gene lists read by software from the paper's tables and supplementary files (Rummagene). Names were converted to human gene symbols, whatever the organism studied; row order is not kept.

Genes (7): ALK CHIT1 DLGAP1 SORCS1 TDRP TGIF1 UST
Column: fimmu-16-1594317.nxml-Table_1-Gene

Genes (7): ADORA1 CHI3L1 CHIT1 FBXO25 SOCS6 SULF1 TDRP
Column: fimmu-16-1594317.nxml-Table_2-Gene_Symbol

Genes (22): ALKBH1 ASIC2 BMP1 CDC42BPB COL14A1 DDX1 DSG4 EFHD1 GRP KCNMA1 MT3 OTX2 PRKG1 RBM43 RYR3 SLITRK1 SND1 SNW1 SORBS2 TAFA4 WSCD2 ZNRF4
Column: Table1.xlsx-ST4-Unnamed_4

Paper: PMC12508776
